Paper: PMC10873776
Gene lists read by software from the paper's tables and supplementary files (Rummagene). Names were converted to human gene symbols, whatever the organism studied; row order is not kept.

Column: vdae006_suppl_supplementary_figures_1-2_tables_1-6.pdf-0-Unnamed_0
Genes (13): CIC EGFR FUBP1 GPT KMT2C KMT2D MID1 MYC MYCN NOTCH1 PDGFRA PIK3CA PIK3R1

Column: vdae006_suppl_supplementary_figures_1-2_tables_1-6.pdf-5-Unnamed_0
Genes (15): ATRX CCND3 CDKN2C DRD5 FGFR1 H3-3A IDH1 KMT2B MDM4 MYC NRAS PIK3R1 PTEN SEMA3C STAG2

Column: vdae006_suppl_supplementary_figures_1-2_tables_1-6.pdf-5-Unnamed_1
Genes (15): BCOR CDH18 CIC EGFR FGFR2 HDAC9 IDH2 KMT2C MET MYCN PBRM1 PIK3R2 PTPN11 SEMG1 TCF12
